Gene lists read by software from the paper's tables and supplementary files (Rummagene). Names were converted to human gene symbols, whatever the organism studied; row order is not kept.

Genes (8): BMP4, BMP6, BMP2, GREM1, BMP3, BMPR2, ACVR1, BMP7
Column: ejh-69-3-4174.nxml-Table_1-Gene; ejh-69-3-4174.nxml-Table_2-Antibody

Paper: PMC12421720
